Gene lists read by software from the paper's tables and supplementary files (Rummagene). Names were converted to human gene symbols, whatever the organism studied; row order is not kept.

Genes (18): ANTXR1 DAB2IP USP44 CNTFR LRRC4 BMP3 ARHGEF4 STK32B NDRG4 OPLAH ADCY4 CBLN2 ADM VAV3 PITX1 ALKBH5 PDGFD ELMO1
Column: epi-12-2173.nxml-Table_2-MDM
Caption: of all nine genes have been described in sporadic cancers from multiple organ sites (**Table 3**)  Functions of genes methylated in Lynch syndrome colorectal cancersADCY4ADMALKBH5ANTXR1CBLN2CNTFRPITX1STK32BUSP44

Genes (9): CBLN2 STK32B ADM ADCY4 ALKBH5 USP44 PITX1 CNTFR ANTXR1
Column: epi-12-2173.nxml-Table_3-Gene; epi-12-2173-s2.docx-0-MDM

Paper: PMC7923255
